Source: Rummagene, which extracts columns of genes from supplementary tables. Genes are given as human symbols even where the study used another organism, and not in the table's order.

Genes (11): CREM EZH2 MTF2 NACC1 NANOG POU5F1 PPARG SALL4 SOX2 SUZ12 TCF3
Column: mmc5.xlsx-EnrichR_results-Unnamed_1
Caption: and “late” (E4.5) wave of lineage expression as previously described (Plusa et al., 2008) (**Table S4**)  Table S4. List of Late Epiblast and PrE Genes, List of Transcription Factors Identified by EnrichR Analysis, Related to Figure 4

Paper: PMC5554778
